Paper: PMC13147502 (part 1 of 2)
Gene lists read by software from the paper's tables and supplementary files (Rummagene). Names were converted to human gene symbols, whatever the organism studied; row order is not kept.

Column: NIHMS2161409-supplement-2.xlsx-RNA-Seq_Fibros-Unnamed_17
Genes (784): SPRY4, CDR2, WSB2, PNMA8B, CERS5, ZNF436, ATP6V1E1, CHAC1, RIMBP3, ZFAND5, RPS26, LGALS3BP, IL20RB, ID4, ACSL5, IFNGR2, WNT11, TRAPPC9, IGFBPL1, FOXP1, TNFAIP6, STX12, SLC31A2, GYS1, PHACTR3, CPED1, SLIT2, H6PD, IL17RD, DGLUCY, SLC3A2, HAAO, TUBA1B, TFAP4, PYROXD2, TSTD1, FTCD, C14orf132, HAPLN3, ZYX, PPP1R14A, SPRY2, IL33R, CALHM5, RAB27B, APOL1, ACSF2, LMOD1, CAPZB, PTPRB, VASP, ARSI, ARHGEF3, WASHC2C, ARLN, YAF2, FOSL1, FGF10, LRIG3, DNASE1, IMPA2, CMBL, MYADM, ARSB, RGS17, TPM2, SNED1, ATP10A, ADAMTSL1, STUM, SMAD6, PCK2, PCED1B, PFKM, HHAT, SPARC, FLRT3, CEP250, RAB7B, FLNA, MYO9B, CDH24, CFB, ACTA2, THBS1, ALDH3A2, PABPC4, ADIPOR1, CTPS1, MICAL2, SGCD, EEIG1, HSDL2, CMKLR2, GOT1, ANKH, CTSO, PFKL, NBPF9, TMEM26, COMP, HAPSTR1, NREP, SYNDIG1, C1orf198, MAP3K5, SLC16A3, SPATA13, PRXL2A, SSC5D, HMGA1, ARHGAP1, ALPK2, CLIC2, NRN1, HOXD9, GSTM1, CNN3, HEXD, LRRC61, MACIR, ST3GAL5, TCF7L1, HACD1, NRG1, KIFC3, PTGFRN, TAPBPL, SUSD2, REEP2, NRP2, TRIP4, PLEKHG4, VASH1, GPX7, BEX4, IFI27, PLN, DLX1, LPCAT4, NPTN, SEMA3B, SLC52A2, EHD3, ST3GAL1, PAQR8, FAIM2, PRSS23, TTLL3, ENPP2, LOXL2, CCNA2, VSIG10, IFFO1, LPIN1, WFDC1, AASDH, ENO1, PLOD2, LRRN4CL, ACTB, MATN2, NCAPG2, ASPHD1, OGN, CHST15, ARHGEF19, NYAP1, PALLD, COL21A1, PLTP, CNN2, PGM1, MMP3, CLTCL1, LBH, COL11A1, FBLN2, HDDC2, DSE, RASSF7, KIAA0040, TSPAN10, MAP2K6, NUMBL, WDR1, CPNE7, RNF144A, RAP2B, PDE11A, PICK1, YWHAH, RAC2, NME1, CDC42EP4, TRNP1, MYL12B, TPD52L1, DDT, BIVM, WLS, ITPKB, CDKN2B, CAP2, PHKG1, CRACR2A, DNAJB5, SLC25A25, COPG1, HOXD11, ETV6, MIF, TRMT1L, C11orf24, EPHB6, RASIP1, ST6GALNAC5, MYL6, GPM6B, STON2, GUCY1A1, NRCAM, FMO4, CD82, PRAG1, TUBB6, CALD1, GPR153, SEC14L2, SLC35B1, XPC, KDELR2, COMT, SRXN1, SOD2, RCAN1, LOC102724594, SRF, CORO7, ADA, PPP1R12B, ANKRD33B, SLC8A1, PRKD1, CHRDL2, TRIM69, JMJD6, RUNX1, PLEKHA6, PAPLN, LGMN, CRTAP, SAMD9L, SYNGAP1, BNIP3, EZR, DZIP1L, ANTXR2, CPXM1, HEPH, MSRB1, AGT, UBE2L6, PHACTR1, PDE4D, GDPD3, TIMM17A, RGL1, CCN4, SHC2, TPI1, PLXDC2, TSPAN14, F11R, PDLIM7, KCNK2, AHDC1, MORF4L2, CEP19, MFAP3L, ABHD4, CDC25B, PRR15, SPINT2, DCLK2, LRRK2, IL7R, SDC2, ACACA, SCFD2, PLPP2, CTIF, FAM174B, SPTBN2, PAX3, HACD4, TRPC4, CDH8, GNG11, COQ10B, ACTN4, TNFRSF21, LACTB, FMN2, TNXB, SEC61B, ZCCHC24, DUSP23, SRA1, SCUBE2, MARCHF4, CYP24A1, ZNF622, IFI16, TRAF1, SMAD7, H2AC25, NOMO3, NUDT7, NOX4, SCARF2, COX20, ITGB5, TRIT1, DDTL, TRIB3, CAV2, ARG2, CYP4V2, ZFP90, BTN2A1, MALT1, KCNK6, ZSCAN18, ACP2, GCH1, LMO4, MYOCD, SYNE3, APLP1, TRIB2, NTM, GABRA5, CSGALNACT1, HMGA2, BHLHE40, TPST2, ARPC2, RNF121, GABARAPL1, SH3BP4, STARD9, MAFF, COX7A2, MAPRE2, TPM4, IFIT2, GTF2H2C_2, LDHA, ITGA5, APOBEC3G, SMIM43, NPR3, PRR5L, IL18R1, KDELR3, PLPP4, OPCML, IVNS1ABP, FSTL3, PDK1, IGF1, CHIC2, CLMB, PTGFR, MYO1E, GBP2, MTHFR, LAMB1, CCN1, AKR1C2, PCYOX1, COL5A3, FBN2, ANXA6, ADA2, P4HA3, PMEPA1, COXFA4, PTS, SCARA3, CAP1, PIWIL2, TRANK1, COLGALT2, OR7D2, CFL1, FMO1, GMPPB, SESN3, MYH9, C1QTNF6, CNN1, SYNPO2, LIMS1, RHOU, ALDOA, SPRYD3, TCEAL3, RARRES2, MRPS7, PYCR1, GSTM2, STC1, SPDL1, SEC14L5, TMEM45A, VGLL4, ROR2, TRIM47, KAZALD1, SCCPDH, CMC2, ACE, PADI1, HMGB3, IER3, PPME1, EIF4B, PIM3, PLXNA4, LIMK2, BORCS8, CERS6, NEXN, ZNG1F, SPAG4, ADIRF, RNF181, TAGLN, CES1, OLR1, GALNT12, PFN1, SCN2A, CCNG1, PLPPR4, SCNN1D, LDLRAD4, BNC1, SLC2A1, PTTG1IP, HK2, PDZRN3, CTSK, PFDN1, ZFP36L2, SPHK1, GPI, EIF4EBP1, YRDC, TNFRSF12A, GAS2L1, RUSC2, NDRG1, PDCD1LG2, RIPOR3, ANKRD1, SRPRA, PEA15, PFKP, AP1S2, RNF112, NHSL2, TRIM45, TOM1, TUFT1, DNMBP, PAX8, TSPAN2, HSPB8, TOX2, RFLNB, CSRP1, CD44, BTG2, AMPH, MDGA1, SELENOS, SLC31A1, SORT1, KNDC1, CDA, NDE1, AGA, KCNE4, C11orf96, EPHB3, ABL2, PLOD1, PGK1, RHOBTB1, CMIP, KCTD5, PGAM1, COL15A1, CTSS, DPYSL2, SEC31B, DAD1, THSD4, FBLIM1, ASS1, PELO, TOR4A, ADAMTS8, NUAK1, ABTB2, SYNE2, B4GALT1, MAFG, GUCY1B1, SCPEP1, TMTC4, TAGLN2, DDIT4, PPL, BEND6, TNFAIP1, SORBS2, PTH1R, GAS6, JAM2, LOXL1, BMF, IQCJ-SCHIP1, MMP24, AOX1, CRISPLD2, LIMCH1, MCAM, ENOX1, LTBP4, CMKLR1, PLEKHB2, TCAF2, NTF3, RTN4RL1, LRP5, GPNMB, SIPA1L1, COL8A1, GSTT2B, ARF4, SLC7A8, ADGRA3, NNMT, LMCD1, SLC7A5, CRYL1, FN1, RUNX1T1, GPRASP1, MGAT5, NDEL1, HBEGF, CCZ1, INHBA, TMOD2, BCAR3, FAM110A, XYLT1, STK17A, MGARP, PHETA2, RAD52, TOB2, EDIL3, FILIP1L, ZNF135, CTSB, YIF1B, RBM24, AS3MT, AHNAK2, DPYD, ACCS, DLX2, TPCN1, GLB1L, SLC17A9, SLC7A1, C5, SYDE1, AP1G2, GTF2A1L, SFRP4, ETHE1, TAF1, PER1, SH3BP5L, ADD2, NEDD9, MILR1, MAFB, ENDOD1, PCDH1, FIBCD1, FHOD3, PODNL1, ABI3BP, IL11, DMAC1, MYL9, PDHB, DNAJB6, PLD1, FBLN5, TNFRSF1B, EIF2S3, KLHDC3, LYNX1, PDE4B, SLC23A2, HHEX, CILP, EIF5A, FHL2, GRIA1, APOL3, IDH1, RIN2, TCEA3, TOX, FBXL22, FAXDC2, PHYHD1, NEK9, SMURF1, SIAE, SLC6A15, PIK3C2B, PTPRJ, SPON1, MRTFA, BTN3A3, ATP2A3, TPM1, ZSWIM4, GSTT2, ATP6V1G1, CPNE1, RPS4X, RHOB, TIPARP, P4HA1, TENT5C, PHC2, SERTAD4, DNM1, GREM2, OSGIN1, EYA2, TACC2, ROM1, PXDC1, SAMHD1, FNDC1, FRAS1, LRRC59, PNLDC1, MFHAS1, MMP11, RIMS1, PEG10, ZNF589, TNNC1, APOD, SNX32, RAI14, TMEM208, TXNIP, TXLNG, ITPRIP, ULBP2, CENPN, EFHD1, LIMS2, PRPS1, SYNGR2, KLF7, DUSP14, MTCH1, ITIH3, MBNL3, KRT7, SHOX, C1orf52, PLAAT4, NDST2, TMEM35A, IL34, RGS4, NXPE3, APCDD1L, PVR, CSRNP1, MSH6, GAL3ST4, HERPUD1, SRGN, MEF2D, NTNG2, TDG, SERPINE1, ZNF581, KCNE3, CPEB2, SLC2A3, RNF150, WNT4, CCDC102B, ACKR3, PGPEP1, HOXD10, MAP3K12, TNS2, MYL12A, GALNS, ZNF74, TMEM165, SEC61G, COL27A1, SPON2, MPZL1, GAB1, NUP107, GADD45B, TNFRSF10D, RALGPS2, NDUFAB1, BKGD, MPC2, OPHN1, SQOR, PREX1, SLC38A5, IGDCC4, ACTN1, NALCN, DYSF, CNST, HLA-A, DEMA1, LRRC8A, HM13, TAFA5, YIF1A, AMIGO2, MAN1C1, ATP13A2, EXOSC9, HACD2, CDON, BCL7A, NRBF2, HAND2, ELOC, NQO1, HES1, CREB3L4, CCN2, DLC1, CREB3L2, CSPG4, SOX9, CHPF, GATA2, KAT2A, SELENBP1, PLEKHA7, CLDN11, ZNF608, GABBR2

Column: NIHMS2161409-supplement-2.xlsx-RNA-Seq_Fibros-Unnamed_31
Genes (1061): PRR5, NCALD, NBPF10, PYCARD, ANKRD1, TTC39C, CRIP1, PSMB1, GLMP, PEX16, SNRPB, CALR, PLSCR4, SPHK1, MXD3, FUCA2, UQCRC1, FLRT2, SLC33A1, PIMREG, LBX2, TFDP2, TMEM38B, IARS1, PARD3B, TRIB2, BSG, CALCRL, ATAD1, PCYT2, POP7, ABCA9, RBFA, NDUFA7, ZFP90, CD63, ARHGDIA, INHBA, SORBS2, SLC38A1, SNRPA1, KATNAL1, KCTD10, MPG, AHDC1, UBR1, SNX19, MAFG, MFAP3L, SLC26A2, BUD31, CASS4, OLFML3, TRNP1, RAB13, DENND5B, DMAC1, PSMD4, GADD45B, LRCH2, PARK7, TSPAN9, RGL1, KDM6B, GALK1, SYT11, COX16, RALGPS1, TWIST2, HINT2, DDX41, IRF2BPL, SMAD3, DYSF, PAX3, S100A3, LGALS1, PMF1, RPS27L, COX5B, ATP5MJ, CCM2, CSNK2B, ECM1, MEX3D, NDUFB9, ITGA6, PFDN1, RPL22L1, IKBKE, ZNF700, PPP1R3C, SSC5D, MYO10, PTPRK, DDX39A, CEMIP2, MAP4K5, ARF5, TMEM80, SNRPA, CEP295, GTF2H2C_2, KCNE4, ARPC1B, SNAPC2, ATP5MK, SOS2, TRIM2, PANX2, NBEA, F11R, TCEA3, SPON2, HOXD9, RIN2, IFI27L2, SGMS1, RBX1, HNRNPD, SHOX, APRT, GABBR2, DLG1, PREB, PLK1, CLOCK, CCDC71L, S100A6, GMCL1, PKIG, TCF7L1, GOLGA8A, RNF150, PTTG1, SCAPER, PTPDC1, TRIP4, MRPS12, SRSF5, GSTO1, MBTPS2, SLC48A1, CHMP2A, F8A3, DYNC1I1, UBXN2B, SLC44A1, PHF3, FRAS1, LRRC61, SAMM50, SPINT2, PTGES, MTLN, B3GALNT2, S100A4, BCOR, MOV10, FOXM1, IMPA2, NME1, CTSL, APCDD1, TGFB2, OGN, FAM162A, ERAP2, ZNF354B, ORMDL2, NCKAP5, INPP4A, NDRG4, ME2, PATJ, BAIAP2, MYL6B, ZFX, ASPN, ZNF414, PTPRN, SCN2A, SAP18, CD320, PDXK, YJEFN3, FSCN2, DCN, CLIP1, EPS8L2, LPCAT2, IGF2R, CAST, PIANP, SYNGR1, MATN2, NUAK1, BMPER, COPS6, ICAM1, TUBGCP4, PALLD, CD81, ABCA3, NAV3, HOMER3, TM4SF1, CAVIN3, BOLA3, RAC2, SIVA1, MRPL51, DDX54, ATP5IF1, FMNL2, RPL26L1, PENK, EWSR1, EIF4G3, ASPHD1, RDX, SYNE1, CCNB2, EVC, NDUFB2, RALGAPA2, NDUFV2, ARL4D, SDC4, GAN, PLEKHA4, NDUFB1, PLCB1, RBIS, NSMAF, GMPR, ETHE1, GOLM2, TPST2, ELP1, PKM, COPE, ZBTB38, GLS, GSTT2, CD36, S1PR1, SHC2, NBPF11, ALDH6A1, IPO5, DLX2, COBLL1, EPS15, SH3BGRL3, ADAM33, TMEM245, GPR180, GJC2, B4GALT5, CDKN1A, PXDN, CLN8, AGA, NDUFS4, TWF2, SAMD9L, MCM5, EMP3, AJUBA, RGS10, BRMS1, MSC, PRR29, RFX8, RHOT2, ABT1, ARHGEF6, TIMP3, TJP1, TIPARP, ENG, F2R, TRIM22, CARD8, SLC16A11, NIPAL3, CLEC2B, NFE2L1, SLC2A10, GLB1L, LSM7, PREPL, CMKLR2, IGFBP6, BAIAP2L2, IDH3B, AKR7A2, FIS1, CYBA, CCN5, TPM2, DAPK1, PLOD2, BRD1, DEMA1, NDE1, AS3MT, HINT3, KBTBD6, ZFP36, PRR13, NATD1, BEND7, BHLHE40, SSBP4, PLXDC2, TPD52L1, BRPF3, SLC4A4, ATP5PO, COL5A3, TCF4, PSMG2, MLST8, ADD2, PGK1, MRPL27, CEP126, TMEM258, SGPL1, PRDX1, GAS2L1, ABCB6, BNC1, MLF2, TMED9, CYC1, PLAUR, GNPTAB, PSMB9, DUSP23, CCPG1, FOS, TARBP2, OPHN1, CCDC14, PSMA6, TCAF1, MRPL38, PNPLA2, PPP1R15A, HECTD2, KDM7A, ACSS3, CIB1, ZNF664, PSMB10, PLAAT4, ARHGAP26, NME2, GATA6, CSPG4, APMAP, CDKN1B, TMEM208, MRPL12, DMTF1, SAE1, MACF1, PFKM, CNOT4, CPZ, RAD52, ERC1, GTF2B, THSD4, HACD2, KIF2C, ZBTB34, SEM1, FAM3A, KIF20A, AZIN1, IDS, NTF3, DENND4A, EDN1, NRCAM, HOMER2, COL8A2, AKAP12, RNF24, GRN, PKD2, RILPL2, PHF10, CLSTN2, PTGFR, A4GALT, SARNP, STMN3, SEC13, KRT86, CHRM2, TOMM6, EXOSC9, PFDN5, GFPT2, MICOS13, HMGN2, MGST3, MKLN1, NDUFS6, TUBA1B, SGCG, TGFBR1, MRPL11, PSMA5, LCLAT1, SUSD2, NNMT, IFNGR1, FAM89A, MCRS1, ARRB1, STAT5A, ANAPC15, FBLN7, ID4, TOR4A, WNT4, ENPP2, ZSCAN23, HIVEP1, COMMD9, NXPE3, LYNX1, IGF1, LRRC59, SEC14L2, COL7A1, MMP24, RCAN1, CRABP2, SYNGAP1, CDK6, C13orf46, RABEP2, SPAG7, MRGPRF, DBI, ULK2, GCAT, TIMP1, MNT, PPP1CA, IQCJ-SCHIP1, TSPAN5, DOCK9, COX8A, POLR2E, PRR14L, ZNHIT1, IVNS1ABP, MRPL28, SCUBE3, ARHGEF19, TREX1, RBM42, CYP4V2, MEIS1, SLFN5, MRPS21, LDHA, TRIM23, ARPC4, LEPR, GTF2F1, RFXANK, BKGD, PELI3, NALCN, FNBP1L, DECR2, NCBP2AS2, KCTD16, TRIM16, MEGF8, PNLDC1, ATP5PD, FAM50A, LY6G5B, NDUFB3, ENOX1, SERF2, SUB1, FCHSD1, CFL1, TIMM23, SLIRP, COL12A1, ITPA, GUK1, CLIC1, GARRE1, DDAH1, DNASE1, HUNK, FAM149B1, PTER, SFRP4, BMERB1, CCDC9B, IFIT3, KDELR3, CWC15, CD99, TPI1, KRT8, GNG5, YPEL2, IRF9, LUM, NBPF14, CLIP2, CENPX, LPXN, UBL5, HABP4, SRGN, KDM6A, SMAD6, HLA-DOB, RORA, EPHB3, ENO1, RASSF3, PFN1, TRAPPC2L, PCDH9, POLE4, SMPDL3A, PIF1, PRKAB2, RNF44, XYLT1, MAD2L2, CAPZB, MARF1, IFNAR2, TXLNG, GABARAPL1, ELFN1, COXFA4, CCND3, SACK1D, HR, ECI2, TNS4, STING1, IL16, ST3GAL1, OR2G6, RNF20, SYTL2, RRP36, NAPA, CHST3, ADCY9, CDC20, SLIT2, RUVBL2, SV2A, SMAD7, FAHD1, NUDT18, ATP5MC3, TMSB10, PRCD, DPCD, GCNA, PDGFC, RAB3IP, LRRC37A3, LY6E, PYCR3, COX6B1, RNF7, GSTM3, NANS, RPL27A, SYNDIG1, PDPK1, CILK1, SH3BP1, GPRASP1, ID1, LSR, AURKAIP1, ZFP36L2, PPME1, PTN, OSTM1, TCF25, GLRB, IFI30, RO60, NOP10, UCHL1, AFF3, SCARA3, H3C6, HOXD10, CEP120, HSD3B7, CFB, CDKN2B, MYL12B, DCPH1, SSBP1, TNFRSF10B, UHRF2, MVP, NPAS2, BCL2, MYH1, HLTF, ZNF862, CCNB1, DNAJB9, ITPRIPL2, UST, EMP1, RNF180, SARDH, PRR16, VIM, VEGFC, BBOX1, GLYCTK, FKBP11, NDUFAB1, SAMD4A, MYL9, FAM20C, OPN3, GREM2, WWTR1, ZNF703, CAPNS1, ARL17B, LGALS3, RHOC, ENPP4, ECHS1, NFYA, CDC42BPA, GPATCH2L, LHPP, MRPL40, TOB2, TUBA1C, TTLL7, GSTK1, SRA1, PSMA7, OLR1, PCDH19, LEMD3, ADGRE5, TFPT, LRP1, TOMM40, PDK1, SLC41A1, CLASP2, GPX7, CYP24A1, TGFB3, PPP4C, RPS29, ATP6V1E1, LPGAT1, COL15A1, GPAM, MYL6, BLTP3A, PGM2L1, POMZP3, SCNM1, CDC25B, TROAP, RPUSD1, PHYHD1, LY6K, SLC25A30, SOX9, ANXA5, ARPC3, CEND1, EBF1, GCSH, CAMK1D, CCSER2, EIF5A, ZYX, ZFP36L1, AMT, RBBP5, ATOH8, ABL2, EDA2R, OSBPL10, AP1G2, C12orf75, ERICH2, RNF213, SPON1, PCOLCE, ABHD14A, LAMTOR1, RNF181, FAM20A, KCNE3, MOXD1, IFIT1, TMPO, C11orf98, P4HB, SNRPC, VAT1L, KAT6A, GPT2, RARRES2, MRPS18A, PSMB3, TRAF1, SARS2, PANK3, OXSR1, SH3GL1, RAP1GAP2, PDE7B, LGALS3BP, ABRACL, INPP5F, CAP2, ELOB, PRKG1, BOC, ANKRD11, ZKSCAN1, CENATAC, NEGR1, ALDH2, RHOA, PRRC2B, MALL, PRSS3, SRSF2, PHLDA2, SELENOH, PDHB, ADH5, WDR54, SLC7A11, HOXA11, NPIPB12, PAFAH1B3, CASK, GTPBP2, CLTA, PMPCA, SNRPD2, EPB41, CADPS2, KIF22, S100A13, LMNA, MCHR1, TNFAIP6, STC1, SEC61B, RBM3, ALDOC, LONRF1, GPR155, FNDC1, PRDX4, HLCS, GALC, PCSK2, PTRHD1, BANF1, SH3BGR, EXOSC7, TAGLN2, NEK9, ZDHHC12, MAP2, ST7L, RAB7B, TOGARAM1, SLC43A2, FST, ATP5MC1, ASIC1, UROS, UFC1, BCAM, RAB4B, C2CD3, ATP11B, CD248, DKK3, FAM171B, ZNF622, RNF217, SHKBP1, SELENBP1, GNA13, PSMB4, SGSH, NDUFB8, HARS1, TUBB3, GFUS, PYROXD2, ALYREF, ASCC3, MANF, MAP1B, HMGB3, KIF13B, H2AC6, S100A10, RPS21, TOMM34, CD226, PLIN3, FER, LDLRAD4, DCAF17, GAPDH, ATAD3A, ARHGAP1, GRB10, FPGS, NUDT14, RNF212, TACC3, CRAMP1, WASHC2C, RNF25, KLF14, MRPL13, MTA2, ZSWIM4, ATP9A, COPRS, PMM2, PPIB, TENM4, NUP107, DDOST, ATXN7L2, LIMD2, TK1, NPIPA3, FGFR2, RAB34, HMBOX1, PPP2R1A, ALDOA, SNTA1, GPI, MPDU1, CTSA, UQCR11, COX6A1, ENPP1, IFT25, TBC1D4, PCMTD1, TGFB1, MRPL19, TTC28, ATP5MF, ARSL, KSR1, MEIS2, TSLP, ERN1, PAPPA2, NOS3, ZNF667, CFD, KCND2, ADIRF, DZIP3, FOXC1, TUBB4B, PRPSAP1, LRFN4, MTMR1, ACACA, BPTF, ETV5, NT5C, TSHZ2, RPS2, BIRC5, MBD5, PSMB7, MLH3, EFS, GEMIN7, PKP4, EBP, SPATA18, NCAPG2, TIGD5, F10, CCN2, SLC12A4, ANTXR2, TBX2, KLF13, IL1RAP, ABLIM1, MMP3, GOLGA8N, RASIP1, OCLN, HINT1, ACVRL1, RTL8C, DRAP1, SEC61G, CLDN11, RNF19A, SNRPG, MT-ND5, FBXO32, ZNF518B, PER3, TRAF3IP2, TUBB6, PTPN21, PLOD1, ME1, PICK1, SHMT1, SEMA4B, GPR161, GYS1, SERINC5, KLF10, AP5Z1, TBCK, ANKRD12, ZFR, XPOT, PLOD3, HDAC4, EPHA2, CGREF1, PCBP3, LRRK2, SERPINB1, SAP30L, OGFOD3, ELP5, MEGF9, DPYD, KBTBD11, ECM2, COX6C, MARCHF4, USP9X, FARSA, HOXD11, SCRG1, COX7A2, RPS7, IRX5, CCDC188, TPM3, POLH, POMP, C1orf198, HOXC4, EML3, PCOLCE2, HDAC9, ZNG1F, RPS19BP1, RBM6, TSC22D4, MAML2, NUCB1, CPED1, KDM5C, DMGDH, ANXA6, KIF27, NTHL1, SLC35C1, SLC25A25, COMP, XRRA1, TSFM, ACP5, ITPR1, KAT5, JPT1, RHOBTB1, BEX3, DDT, CSTB, ERG28, CD68, TMSB4X, ADA2, DHDDS, RARS1, ETNK2, TMEM120A, KIF5B, FKBP10, FES, SNX30, PTPRB, SLC7A5, PPFIBP2, HEPH, ACE, CBX4, NDUFS3, JMY, ZBTB10, ZNF503, RIN1, KIRREL1, BDNF, IRF2BP2, BST1, SPDL1, GRPR, TSTD1, LOC102724594, SLC29A4, BTG2, EFEMP2, GGCT, ATP10D, SCFD2, TBC1D22A, PRXL2C, KIAA0232

Column: NIHMS2161409-supplement-2.xlsx-RNA-Seq_Fibros-comparisons
Genes (548): CALHM5, ADIRF, HBEGF, CRACR2A, CENPN, TIPARP, CNN3, PTS, SAMD9L, SRXN1, HK2, TRANK1, ADA, EPHB6, PLPPR4, CCZ1, KAZALD1, SPARC, PRAG1, AMIGO2, LMO4, IL18R1, CSRNP1, PGAM1, CCN2, MMP11, STC1, PLN, PLEKHA7, LIMK2, ATP10A, AMPH, FBLN5, GRIA1, DYSF, ENPP2, IQCJ-SCHIP1, ACSL5, UBE2L6, RUNX1, CDKN2B, GALNT12, TPD52L1, GSTM2, FLNA, RAB27B, P4HA1, MTCH1, GPR153, CRISPLD2, WASHC2C, ZFAND5, ZNF589, MCAM, PER1, COL15A1, HHAT, HACD2, SGCD, STK17A, PFKM, ST6GALNAC5, CMKLR2, LPCAT4, TFAP4, TRIM45, COMP, PLXDC2, KIFC3, MAP3K12, PDE4B, TMEM45A, IVNS1ABP, PDZRN3, ITPRIP, CMC2, KIAA0040, GBP2, PGK1, NRCAM, ADA2, MALT1, BCAR3, ARF4, LTBP4, AGT, ABI3BP, CPNE7, CMIP, IFIT2, AKR1C2, EEIG1, FNDC1, DPYSL2, SPON1, PTPRJ, NRG1, TAPBPL, MAN1C1, PRSS23, PYCR1, RHOU, NEDD9, ADD2, ABL2, CREB3L2, PTPRB, HLA-A, HERPUD1, SH3BP4, ARHGEF19, NDST2, TRIB2, OSGIN1, GAL3ST4, SPRY2, ACTN4, MTHFR, PHACTR1, LBH, RGS4, SLC23A2, PLPP4, CCN1, PALLD, IGFBPL1, ETHE1, CFB, MYO1E, HES1, TNFRSF1B, CCN4, ANKRD33B, ACTB, PAPLN, ZCCHC24, IER3, OPCML, SAMHD1, SLC7A5, ROM1, DCLK2, LPIN1, MYL9, MAP2K6, TRIT1, WNT4, MAP3K5, BNIP3, LIMS1, B4GALT1, IFI27, CTSB, ZNF608, SPRY4, CPEB2, FAM174B, CD44, TPCN1, EHD3, TMTC4, IL7R, PCK2, NDEL1, SYNGR2, FSTL3, ACCS, TNFRSF21, NTM, YAF2, PRR15, LDLRAD4, ACTA2, MAPRE2, BCL7A, LRP5, LRRN4CL, ITPKB, CSGALNACT1, P4HA3, FAXDC2, SERTAD4, SCARA3, SHC2, PLEKHB2, MAFG, CES1, TCF7L1, HAAO, DUSP14, DGLUCY, APOL1, WFDC1, MFAP3L, KAT2A, NALCN, THSD4, C1QTNF6, GTF2A1L, LIMCH1, LMCD1, C11orf96, LIMS2, SORBS2, EFHD1, GABRA5, FGF10, GADD45B, SMAD7, PRR5L, PHACTR3, FLRT3, TRIM47, IL17RD, HEPH, RGS17, CMKLR1, CLDN11, ACE, ABTB2, CHIC2, CTSK, GLB1L, ACKR3, PDLIM7, PLTP, ENOX1, CSRP1, EDIL3, MACIR, RIMS1, ST3GAL5, RNF121, YIF1B, PPME1, ZNF74, ST3GAL1, SCUBE2, SLC31A1, SIAE, TRIM69, CHPF, SH3BP5L, IGDCC4, RFLNB, RNF144A, CDH8, SQOR, PLOD2, PREX1, SYNDIG1, APOD, IFFO1, NRP2, ALPK2, TRNP1, SIPA1L1, SERPINE1, LRIG3, SNX32, SMIM43, LOXL1, HMGA1, FBXL22, ARG2, PVR, TPM1, APOBEC3G, EZR, MEF2D, NRBF2, SHOX, DUSP23, CDH24, ITGB5, IL34, SLC7A8, PRKD1, C1orf52, ENDOD1, PDE11A, CAV2, PFKP, FMO1, LACTB, SLC16A3, CDC25B, ABHD4, MYADM, LMOD1, PPP1R14A, COMT, PLEKHG4, H6PD, PABPC4, PRXL2A, PIM3, TNFAIP6, FN1, KCTD5, RAP2B, WSB2, ROR2, SCCPDH, OR7D2, COL8A1, FHOD3, GABARAPL1, MILR1, TOX, BTN2A1, FBN2, SOD2, SCPEP1, MAFB, MBNL3, SLC8A1, TTLL3, GREM2, LOXL2, ATP2A3, PGPEP1, PEA15, SLC7A1, TMEM26, ATP13A2, PODNL1, CRYL1, ADAMTS8, MORF4L2, VASP, STUM, TNFRSF10D, EIF4B, FAIM2, GUCY1A1, IGF1, NOX4, PTH1R, GUCY1B1, ADAMTSL1, COLGALT2, SLC2A1, VASH1, STX12, PADI1, ARHGEF3, EYA2, CHAC1, SMURF1, CYP24A1, COQ10B, ARSB, ID4, PGM1, ADIPOR1, SEC14L5, KCNE4, WNT11, TCEA3, PEG10, TNXB, INHBA, TSPAN2, CNST, NREP, C5, PDE4D, ULBP2, PTGFR, RTN4RL1, MRTFA, XPC, PHKG1, BTN3A3, CDA, VSIG10, TNS2, PLAAT4, MGARP, JMJD6, LRRC8A, DNAJB5, NUMBL, SPON2, IL33R, RGL1, ZSWIM4, CHST15, CTIF, PIWIL2, NHSL2, KRT7, CLMB, CPNE1, EIF4EBP1, LAMB1, TUFT1, SORT1, MAFF, BHLHE40, RNF112, KCNK6, MYH9, NRN1, SCARF2, CTSS, HEXD, IL20RB, SRF, AHNAK2, TENT5C, FIBCD1, GOT1, GSTT2B, CTPS1, MATN2, XYLT1, GSTM1, DDIT4, PLEKHA6, PTGFRN, RAC2, CAP2, SYNE2, PDCD1LG2, KCNE3, ETV6, CERS6, APOL3, CDON, ACTN1, PCYOX1, SELENBP1, RHOBTB1, ANKRD1, MPZL1, TDG, SPINT2, CRTAP, TMEM165, PPL, NYAP1, COL21A1, ASS1, NUAK1, RAI14, THBS1, SYNE3, GAS6, CLTCL1, ITIH3, TRIB3, PCDH1, PAX8, RAB7B, ANKH, CERS5, CCDC102B, ZNF581, CILP, CNN1, MGAT5, TRPC4, CALD1, VGLL4, RARRES2, RUSC2, SELENOS, HSPB8, TNFRSF12A, PPP1R12B, ARSI, HAND2, TNFAIP1, NEXN, GALNS, RCAN1, ZFP36L2, PXDC1, JAM2, CDC42EP4, PMEPA1, PLPP2, DNAJB6, PHYHD1, SPTBN2, MPC2, NTF3, HAPLN3, DLC1, PIK3C2B, SOX9, SDC2, ZNF436, SLC3A2, ALDH3A2, HACD4, FMO4, TMEM35A, MICAL2, CNN2, SLC38A5, CLIC2, DNM1, REEP2, SEMA3B, ACSF2, COL11A1, NPR3, IFI16, SPATA13, COL5A3, KLF7, CSPG4, APLP1, PCED1B, FOXP1, NPTN, CPXM1, AP1S2, IL11, DSE, HMGA2, SLC52A2, KNDC1, HAPSTR1, STON2, BEND6, CEP250, TOX2, NOMO3, HACD1, GCH1, SYNPO2, GPNMB, FBLIM1, SYDE1, CDR2, KCNK2, SNED1, TAGLN, CCNG1, NQO1, RBM24, C14orf132, RIPOR3, MARCHF4
